Gene lists read by software from the paper's tables and supplementary files (Rummagene). Names were converted to human gene symbols, whatever the organism studied; row order is not kept.

Genes (118): ABCC2, ACTR1A, ANKRD2, ARHGAP19, ARL3, ARMH3, AS3MT, ATP5MK, AVPI1, BLNK, BLOC1S2, BORCS7, BTRC, C10orf62, C10orf95, CALHM1, CALHM2, CALHM3, CFAP43, CFAP58, CHUK, CNNM1, CNNM2, COL17A1, COX15, CPN1, CRTAC1, CUEDC2, CUTC, CWF19L1, CYP17A1, DNMBP, DNTT, DPCD, ELOVL3, ENTPD7, ERLIN1, EXOSC1, FBXL15, FBXW4, FGF8, FRAT1, FRAT2, GBF1, GOLGA7B, GOT1, GSTO1, GSTO2, HIF1AN, HOGA1, HPS1, HPS6, HPSE2, INA, ITPRIP, KAZALD1, KCNIP2, LBX1, LCOR, LDB1, LOXL4, LZTS2, MARVELD1, MMS19, MORN4, MRPL43, NDUFB8, NEURL1, NFKB2, NKX2-3, NOLC1, NPM3, NT5C2, OGA, OPALIN, PAX2, PCGF6, PDCD11, PDZD7, PGAM1, PI4K2A, PIK3AP1, PITX3, PKD2L1, POLL, PPRC1, PSD, PYROXD2, R3HCC1L, RRP12, SCD, SEC31B, SEMA4G, SFR1, SFRP5, SFXN2, SFXN3, SH3PXD2A, SLC25A28, SLC68A1, SLF2, SLIT1, SLK, SORCS1, SORCS3, STN1, SUFU, TAF5, TLL2, TLX1, TM9SF3, TRIM8, UBTD1, WBP1L, WNT8B, ZDHHC16, ZFYVE27, ZNF518A
Column: Table_1.xlsx-Deletion_genes-10q24_2

Genes (90): ACD, AGRP, ATP6V0D1, B3GNT9, BEAN1, C16orf86, CA7, CARMIL2, CBFB, CDH1, CDH11, CDH16, CDH3, CDH5, CDH8, CENPT, CES2, CES3, CES4A, CHTF8, CIAO2B, CKLF, CKLF-CMTM1, CMTM1, CMTM2, CMTM3, CMTM4, COG8, CTCF, CTRL, CYB5B, DDX28, DPEP2, DPEP3, DUS2, DYNC1LI2, E2F4, EDC4, ELMO3, ENKD1, ESRP2, EXOC3L1, FBXL8, FHOD1, GFOD2, HAS3, HSD11B2, HSF4, KCTD19, LCAT, LRRC36, MATCAP1, NAE1, NFATC3, NIP7, NOL3, NRN1L, NUTF2, PARD6A, PDF, PDP2, PHAF1, PLA2G15, PLEKHG4, PRMT7, PSKH1, PSMB10, RANBP10, RIPOR1, RRAD, SLC12A4, SLC7A6, SLC7A6OS, SLC9A5, SMPD3, SNTB2, TANGO6, TERB1, TERF2, THAP11, TK2, TMED6, TMEM208, TPPP3, TRADD, TSNAXIP1, UTP4, VPS4A, ZDHHC1, ZFP90
Column: Table_1.xlsx-Deletion_genes-16q22_1

Genes (77): AACS, ABCB9, ADGRD1, ANKLE2, ARL6IP4, ATP6V0A2, B3GNT4, BRI3BP, CCDC62, CCDC92, CDK2AP1, CHFR, CLIP1, DDX51, DDX55, DENR, DHX37, DIABLO, DNAH10, EIF2B1, EP400, FBRSL1, FZD10, GALNT9, GLT1D1, GOLGA3, GTF2H3, HCAR1, HCAR2, HCAR3, HIP1R, IL31, KMT5A, KNTC1, LRRC43, MMP17, MPHOSPH9, MTRFR, NCOR2, NOC4L, OGFOD2, P2RX2, PGAM5, PITPNM2, PIWIL1, POLE, PUS1, PXMP2, RAN, RFLNA, RILPL1, RILPL2, RIMBP2, RSRC2, SBNO1, SCARB1, SFSWAP, SLC15A4, SNRNP35, STX2, TCTN2, TMED2, TMEM132B, TMEM132C, TMEM132D, UBC, ULK1, VPS33A, VPS37B, ZCCHC8, ZNF10, ZNF140, ZNF26, ZNF268, ZNF605, ZNF664, ZNF84
Column: Table_1.xlsx-Deletion_genes-12q24_33

Genes (72): ACOT12, ADGRV1, AGGF1, ANKRD31, ANKRD34B, AP3B1, ARB2A, ARRDC3, ARSB, ATG10, BHMT, BHMT2, CCNH, CERT1, CETN3, CKMT2, CMYA5, COX7C, CRHBP, DHFR, DMGDH, EDIL3, ENC1, F2R, F2RL1, F2RL2, FAM151B, FAM169A, GCNT4, GFM2, HAPLN1, HEXB, HMGCR, HOMER1, IQGAP2, JMY, KIAA0825, LHFPL2, LYSMD3, MBLAC2, MEF2C, MSH3, MTX3, NR2F1, NSA2, OTP, PDE8B, POC5, POLK, POLR3G, POU5F2, RASA1, RASGRF2, RPS23, S100Z, SCAMP1, SERINC5, SLF1, SPZ1, SSBP2, SV2C, TBCA, TENT2, THBS4, TMEM161B, TMEM167A, VCAN, WDR41, XRCC4, ZBED3, ZCCHC9, ZFYVE16
Column: Table_1.xlsx-Deletion_genes-5q14_3

Genes (21): ADAM8, ADGRA1, CALY, CFAP46, CYP2E1, DUX4, ECHS1, FRG2B, FUOM, INPP5A, KNDC1, MTG1, NKX6-2, PAOX, PRAP1, SPRN, SYCE1, TUBGCP2, UTF1, VENTX, ZNF511
Column: Table_1.xlsx-Deletion_genes-10q26_3

Genes (349): ABHD14A, ABHD14A-ACY1, ABHD14B, ABHD5, ABHD6, ACAA1, ACOX2, ACTR8, ACVR2B, ACY1, ADAMTS9, ALAS1, ALS2CL, AMIGO3, AMT, ANO10, APEH, APPL1, ARF4, ARHGEF3, ARIH2, ARL6IP5, ARPP21, ASB14, ATRIP, ATXN7, BAP1, BSN, C3orf18, C3orf49, C3orf62, CACNA1D, CACNA2D2, CACNA2D3, CADM2, CADPS, CAMKV, CAMP, CCDC12, CCDC13, CCDC51, CCDC66, CCDC71, CCK, CCR1, CCR2, CCR3, CCR4, CCR5, CCR8, CCR9, CCRL2, CDC25A, CDCP1, CDHR4, CELSR3, CEP15, CFAP20DC, CHDH, CISH, CLASP2, CLEC3B, CMTM6, CMTM7, CMTM8, CNOT10, CNTN3, COL7A1, CRIPTO, CRTAP, CSPG5, CSRNP1, CTDSPL, CTNNB1, CX3CR1, CXCR6, CYB561D2, CYP8B1, DAG1, DALRD3, DCAF1, DCLK3, DCP1A, DENND6A, DHX30, DLEC1, DNAH1, DNAH12, DNASE1L3, DOCK3, DUSP7, DYNC1LI1, EBLN2, EIF1B, EIF4E3, ELP6, ENTPD3, EOGT, EPM2AIP1, ERC2, EXOG, EXOSC7, FAM107A, FAM3D, FBXL2, FBXW12, FEZF2, FHIT, FLNB, FOXP1, FRG2C, FRMD4B, FYCO1, GADL1, GASK1A, GBE1, GLB1, GLT8D1, GLYCTK, GMPPB, GNAI2, GNAT1, GNL3, GOLGA4, GORASP1, GPD1L, GPR27, GPR62, GPX1, GRM2, GXYLT2, HEMK1, HESX1, HHATL, HIGD1A, HYAL1, HYAL2, HYAL3, IFRD2, IHO1, IL17RB, IL17RD, IMPDH2, INKA1, IP6K1, IP6K2, IQCF1, IQCF2, IQCF3, IQCF5, IQCF6, ITGA9, ITIH1, ITIH3, ITIH4, KBTBD8, KCTD6, KIAA1143, KIF15, KIF9, KLHDC8B, KLHL18, KLHL40, KRABD1, LAMB2, LARS2, LIMD1, LMOD3, LRIG1, LRRC2, LRRFIP2, LRTM1, LSMEM2, LTF, LYZL4, LZTFL1, MAGI1, MANF, MAP4, MAPKAPK3, MITF, MLH1, MOBP, MON1A, MST1, MST1R, MUSTN1, MYD88, MYL3, MYRIP, NBEAL2, NCKIPSD, NDUFAF3, NEK4, NICN1, NISCH, NKTR, NME6, NPRL2, NT5DC2, OSBPL10, OXSR1, P4HTM, PARP3, PBRM1, PCBP4, PDCD6IP, PDE12, PDHB, PDZRN3, PFKFB4, PHF7, PLCD1, PLXNB1, POC1A, POMGNT2, PPM1M, PPP4R2, PRICKLE2, PRKAR2A, PRKCD, PROK2, PRSS50, PSMD6, PTH1R, PTPN23, PTPRG, PXK, QRICH1, RAD54L2, RASSF1, RBM15B, RBM5, RBM6, RBMS3, RFT1, RHOA, RNF123, ROBO1, ROBO2, RPL14, RPL29, RPP14, RPSA, RRP9, RTP3, RYBP, SACM1L, SCAP, SCN10A, SCN11A, SCN5A, SEC22C, SELENOK, SEMA3B, SEMA3F, SEMA3G, SETD2, SFMBT1, SHISA5, SHQ1, SLC22A13, SLC22A14, SLC25A20, SLC25A26, SLC25A38, SLC26A6, SLC38A3, SLC6A20, SLMAP, SMARCC1, SNRK, SNTN, SPATA12, SPCS1, SPINK8, SS18L2, STAB1, STAC, STIMATE, STIMATE-MUSTN1, STT3B, SUCLG2, SUSD5, SYNPR, TAFA1, TAFA4, TASOR, TCAIM, TCTA, TEX264, TGFBR2, TGM4, THOC7, TKT, TLR9, TMA7, TMEM115, TMEM158, TMEM42, TMEM89, TMF1, TMIE, TMPPE, TNNC1, TOPAZ1, TRAIP, TRAK1, TRANK1, TREX1, TRIM71, TTC21A, TUSC2, TWF2, UBA3, UBA7, UBP1, UCN2, ULK4, UQCC5, UQCRC1, USP19, USP4, VILL, VIPR1, WDR48, WDR6, WDR82, WNT5A, XCR1, XIRP1, XYLB, ZBTB47, ZDHHC3, ZKSCAN7, ZMYND10, ZNF197, ZNF35, ZNF445, ZNF501, ZNF502, ZNF589, ZNF619, ZNF620, ZNF621, ZNF660, ZNF662, ZNF717, ZNF860
Column: Table_1.xlsx-Deletion_genes-3p21_1

Genes (52): ANGEL2, ATF3, BATF3, BPNT1, C1orf74, CAMK1G, CD34, CENPF, DTL, EPRS1, ESRRG, FLVCR1, G0S2, GARIN4, GPATCH2, HHAT, HSD11B1, IARS2, INTS7, IRF6, KCNH1, KCNK2, KCTD3, LAMB3, LPGAT1, LYPLAL1, NEK2, NENF, NSL1, PACC1, PLXNA2, PPP2R5A, PROX1, PTPN14, RCOR3, RD3, RPS6KC1, RRP15, SERTAD4, SLC30A1, SLC30A10, SMYD2, SPATA17, SPATA45, SYT14, TATDN3, TGFB2, TRAF3IP3, TRAF5, USH2A, UTP25, VASH2
Column: Table_1.xlsx-Deletion_genes-1q41

Genes (40): AK3, BRD10, CD274, CDC37L1, DMAC1, DMRT1, DMRT2, DMRT3, DOCK8, ERMP1, FOXD4, GLDC, GLIS3, IL33, INSL4, INSL6, JAK2, KANK1, KCNV2, KDM4C, MLANA, PDCD1LG2, PLGRKT, PLPP6, PTPRD, PUM3, RANBP6, RCL1, RFX3, RIC1, RLN1, RLN2, SLC1A1, SMARCA2, SPATA6L, TPD52L3, UHRF2, VLDLR, WASHC1, ZNG1A
Column: Table_1.xlsx-Deletion_genes-9p24_3

Genes (164): ABCD4, ACOT1, ACOT2, ACOT4, ACOT6, ACTN1, ACTR10, ACYP1, ADAM20, ADAM21, AKAP5, ALDH6A1, ANGEL1, AP5M1, AREL1, ARG2, ARID4A, ARMH4, ATG14, ATP6V1D, BATF, BBOF1, C14orf39, CCDC175, CCDC177, CCDC196, CCDC198, CDC50B, CHURC1, CHURC1-FNTB, COQ6, COX16, DAAM1, DACT1, DCAF4, DCAF5, DHRS7, DLGAP5, DLST, DNAL1, DPF3, EIF2B2, EIF2S1, ENTPD5, ERG28, ERH, ESR2, ESRRB, EXD2, EXOC5, FAM161B, FBXO34, FCF1, FLVCR2, FNTB, FOS, FUT8, GALNT16, GARIN2, GPATCH2L, GPHB5, GPHN, GPR135, GPX2, HEATR4, HIF1A, HSPA2, IFT43, IRF2BPL, ISCA2, JDP2, JKAMP, KCNH5, KIAA0586, KTN1, L3HYPDH, LIN52, LRRC74A, LTBP2, MAP3K9, MAX, MED6, MIDEAS, MLH3, MNAT1, MTHFD1, NAA30, NEK9, NPC2, NUMB, OTX2, PALS1, PAPLN, PCNX1, PCNX4, PELI2, PGF, PIGH, PLEK2, PLEKHD1, PLEKHG3, PLEKHH1, PNMA1, PPM1A, PPP1R36, PPP2R5E, PRKCH, PROX2, PSEN1, PSMA3, PTGR2, RAB15, RAD51B, RBM25, RDH11, RDH12, RGS6, RHOJ, RIOX1, RPS6KL1, RTN1, SGPP1, SIPA1L1, SIX1, SIX4, SIX6, SLC10A1, SLC35F4, SLC38A6, SLC39A9, SLC8A3, SMOC1, SNAPC1, SPTB, SRSF5, SUSD6, SYNDIG1L, SYNE2, SYNJ2BP, SYNJ2BP-COX16, SYT16, TBPL2, TGFB3, TIMM9, TMED10, TMEM229B, TMEM260, TOMM20L, TRMT5, TTC9, TTLL5, VASH1, VRTN, VSX2, VTI1B, WDR89, YLPM1, ZBTB1, ZBTB25, ZC2HC1C, ZFP36L1, ZFYVE1, ZFYVE26, ZNF410
Column: Table_1.xlsx-Deletion_genes-14q24_1

Genes (259): AASDHPPT, ABCG4, ACAD8, ACAT1, ACRV1, ADAMTS15, ADAMTS8, ALG9, ALKBH8, ANKK1, APLP2, APOA1, APOA4, APOA5, APOC3, ARCN1, ARHGAP20, ARHGAP32, ARHGEF12, ATM, ATP5MG, B3GAT1, BACE1, BARX2, BCL9L, BCO2, BLID, BSX, BTG4, BUD13, C11orf52, C11orf65, C11orf71, C11orf87, C1QTNF5, C2CD2L, CADM1, CARD16, CARD18, CASP1, CASP12, CASP4, CASP5, CBL, CCDC15, CD3D, CD3E, CD3G, CDON, CENATAC, CEP164, CFAP68, CHEK1, CLDN25, CLMP, CRTAM, CRYAB, CUL5, CWF19L2, CXCR5, DCPS, DCUN1D5, DDI1, DDX10, DDX25, DDX6, DIXDC1, DLAT, DPAGT1, DRC12, DRD2, DSCAML1, DYNC2H1, EI24, ELMOD1, ESAM, ETS1, EXPH5, FDX1, FDXACB1, FEZ1, FLI1, FOXR1, FOXRED1, FXYD2, FXYD6, FXYD6-FXYD2, FYRD1, GLB1L2, GLB1L3, GRAMD1B, GRIA4, GRIK4, GUCY1A2, H2AX, HEPACAM, HEPN1, HINFP, HMBS, HOATZ, HSPA8, HSPB2, HTR3A, HTR3B, HYLS1, HYOU1, IFT46, IGSF9B, IL10RA, IL18, JAM3, JAML, JHY, KBTBD3, KCNJ1, KCNJ5, KIRREL3, KMT2A, LAYN, MCAM, MFRP, MMP1, MMP10, MMP12, MMP13, MMP20, MMP27, MMP3, MMP8, MPZL2, MPZL3, MSANTD2, MSANTD4, NCAM1, NCAPD3, NECTIN1, NFRKB, NHERF4, NKAPD1, NLRX1, NNMT, NPAT, NRGN, NTM, NXPE1, NXPE2, NXPE4, OAF, OPCML, OR10G4, OR10G7, OR10G8, OR10G9, OR10S1, OR4D5, OR6M1, OR6T1, OR6X1, OR8A1, OR8B12, OR8B2, OR8B3, OR8B4, OR8B8, OR8D1, OR8D2, OR8D4, OR8G1, OR8G5, PAFAH1B2, PANX3, PATE1, PATE2, PATE3, PATE4, PCSK7, PDGFD, PHLDB1, PIH1D2, PKNOX2, PLET1, POGLUT3, POU2AF1, POU2AF2, POU2AF3, POU2F3, PPP2R1B, PRDM10, PTS, PUS3, RAB39A, RBM7, RDX, REXO2, RNF214, RNF26, ROBO3, ROBO4, RPS25, RPUSD4, SC5D, SCN2B, SCN3B, SCN4B, SDHD, SIAE, SIDT2, SIK2, SIK3, SIRAL1, SLC35F2, SLC37A2, SLC37A4, SLN, SNX19, SORL1, SPA17, SPATA19, SRPRA, ST14, ST3GAL4, STT3A, TAGLN, TBCEL, TECTA, TEX12, THY1, THYN1, TIMM8B, TIRAP, TLCD5, TMEM218, TMEM225, TMEM25, TMEM45B, TMPRSS13, TMPRSS4, TMPRSS5, TP53AIP1, TRAPPC4, TREH, TRIM29, TTC12, TTC36, UBASH3B, UBE4A, UPK2, USP2, USP28, VPS11, VPS26B, VSIG2, VWA5A, ZBTB16, ZBTB44, ZC3H12C, ZNF202, ZPR1, ZW10
Column: Table_1.xlsx-Deletion_genes-11q25

Genes (429): ABCA4, ABCD3, ACADM, ACOT11, ACP6, ADAM30, ADGRL2, ADGRL4, ADORA3, AGL, AHCYL1, AK4, AK5, AKNAD1, ALG14, ALG6, ALX3, AMIGO1, AMPD1, AMPD2, AMY1A, AMY1B, AMY1C, AMY2A, AMY2B, ANGPTL3, ANKRD13C, ANKRD34A, ANKRD35, AP4B1, ARHGAP29, ASB17, ATG4C, ATP1A1, ATP5PB, ATXN7L2, BARHL2, BCAR3, BCAS2, BCL10, BCL2L15, BCL9, BOLA1, BRDT, BSND, BTBD8, BTF3L4, C1orf141, C1orf146, C1orf162, C1orf52, C1orf87, C8A, C8B, CACHD1, CAPZA1, CASQ2, CC2D1B, CCDC18, CCN1, CD101, CD160, CD2, CD53, CD58, CDC14A, CDC7, CDCP2, CELSR2, CEPT1, CFAP276, CHD1L, CHI3L2, CHIA, CIMAP2, CIMAP3, CLCA1, CLCA2, CLCA4, CLCC1, CNN3, COA7, COL11A1, COL24A1, CPT2, CRYZ, CSDE1, CSF1, CTBS, CTH, CTTNBP2NL, CYB561D1, CYB5R5, CYP2J2, CZIB, DAB1, DBT, DCLRE1B, DDAH1, DDX20, DENND2C, DENND2D, DEPDC1, DHCR24, DIO1, DIPK1A, DIRAS3, DMRTB1, DNAI3, DNAI4, DNAJB4, DNAJC6, DNASE2B, DNTTIP2, DOCK7, DPH5, DPYD, DR1, DRAM2, DYNLT5, ECHDC2, EEIG2, EFCAB7, ELAPOR1, EPHX4, EPS15, EPS8L3, ERICH3, EVI5, EXTL2, F3, FAM151A, FCGR1A, FGGY, FMO5, FNBP1L, FNDC7, FOXD3, FPGT, FPGT-TNNI3K, FRRS1, FUBP1, FYB2, GADD45A, GBP1, GBP2, GBP3, GBP4, GBP5, GBP6, GBP7, GCLM, GDAP2, GFI1, GIPC2, GJA5, GJA8, GLIS1, GLMN, GNAI3, GNAT2, GNG12, GNG5, GPHRA, GPHRB, GPR61, GPR88, GPSM2, GPX7, GSTM1, GSTM2, GSTM3, GSTM4, GSTM5, GTF2B, H2AC18, H2AC19, H2AC20, H2AC21, H2BC18, H2BC21, H3C13, H3C14, H3C15, H4C14, H4C15, HAO2, HENMT1, HFM1, HIPK1, HJV, HMGCS2, HOOK1, HS2ST1, HSD3B1, HSD3B2, IFI44, IFI44L, IFT25, IGSF3, IL12RB2, IL23R, INKA2, INSL5, ITGA10, ITGB3BP, JAK1, JUN, KANK4, KCNA10, KCNA2, KCNA3, KCNC4, KCND3, KTI12, KYAT3, L1TD1, LAMTOR5, LDLRAD1, LEPR, LEPROT, LHX8, LIX1L, LMO4, LPAR3, LRIF1, LRIG2, LRP8, LRRC39, LRRC40, LRRC42, LRRC7, LRRC8B, LRRC8C, LRRC8D, LRRIQ3, MAB21L3, MAGI3, MAGOH, MAN1A2, MCOLN2, MCOLN3, MIER1, MIGA1, MOV10, MROH7, MRPL37, MSH4, MTF2, MYBPHL, MYSM1, NBPF10, NBPF11, NBPF14, NBPF15, NBPF4, NBPF6, NBPF9, NDC1, NEGR1, NEXN, NFIA, NGF, NHLH2, NOTCH2, NRAS, NRDC, NTNG1, NUDT17, ODF2L, OLFM3, OLFML3, OMA1, ORC1, OSBPL9, OVGP1, PALMD, PARS2, PATJ, PCSK9, PDE4B, PDE4DIP, PDZK1, PEX11B, PGM1, PHGDH, PHTF1, PIAS3, PIGK, PKN2, PLPP3, PLPPR4, PLPPR5, PODN, POLR3C, POLR3GL, PPIAL4A, PPIAL4C, PPIAL4D, PPIAL4E, PPIAL4F, PPIAL4G, PPM1J, PRKAA2, PRKAB2, PRKACB, PRMT6, PROK1, PRPF38A, PRPF38B, PSMA5, PSRC1, PTBP2, PTGER3, PTGFR, PTGFRN, PTPN22, RAB3B, RABGGTB, RAP1A, RAVER2, RBM15, RBM8A, RBMXL1, REG4, RHOC, RNF115, RNPC3, ROR1, RPAP2, RPE65, RPF1, RPL5, RSBN1, RTCA, RUMY2, RUMY4, RWDD3, S1PR1, SAMD13, SASS6, SCP2, SEC22B, SERBP1, SGIP1, SH3GLB1, SHISAL2A, SIKE1, SLC16A1, SLC16A4, SLC1A7, SLC22A15, SLC25A24, SLC30A7, SLC35A3, SLC35D1, SLC44A3, SLC44A5, SLC6A17, SLC71A1, SNX7, SORT1, SPAG17, SRGAP2B, SRSF11, SSBP3, SSX2IP, ST6GALNAC3, ST6GALNAC5, ST7L, STRIP1, STXBP3, SYCP1, SYDE2, SYPL2, SYT6, TACSTD2, TAF13, TAFA3, TBX15, TCEANC2, TENT5C, TGFBR3, TLCD4, TLCD4-RWDD3, TM2D1, TMED5, TMEM167B, TMEM59, TMEM61, TNNI3K, TRIM33, TRIM45, TRMT13, TSHB, TSPAN2, TTC22, TTC4, TTF2, TTLL7, TUT4, TXNDC12, TXNIP, TYW3, UBE2U, UBL4B, USP1, USP24, USP33, VANGL1, VAV3, VCAM1, VTCN1, WARS2, WDR3, WDR47, WDR77, WLS, WNT2B, YIPF1, ZFYVE9, ZNF326, ZNF644, ZNF697, ZNHIT6, ZRANB2, ZYG11A, ZYG11B, ZZZ3
Column: Table_1.xlsx-Deletion_genes-1p31_1

Genes (90): ACP1, ADAM17, ADCY3, ADI1, ALKAL2, ALLC, APOB, ASAP2, ATAD2B, ATP6V1C2, CENPO, CIMIP5, CMPK2, COLEC11, CPSF3, CYRIA, CYS1, DDX1, DNAJC27, E2F6, EIPR1, FAM110C, FAM228A, FKBP1B, GDF7, GEN1, GREB1, GRHL1, HPCAL1, HS1BP3, IAH1, ID2, ITGB1BP1, ITSN2, KCNF1, KCNS3, KIDINS220, KLF11, KLHL29, LAPTM4A, LDAH, LPIN1, LRATD1, MATN3, MBOAT2, MFSD2B, MSGN1, MYCN, MYT1L, NBAS, NCOA1, NOL10, NT5C1B, NT5C1B-RDH14, NTSR2, ODC1, OSR1, PDIA6, PFN4, PTRHD1, PUM2, PXDN, RAD51AP2, RDH14, RHOB, RNASEH1, RNF144A, ROCK2, RPS7, RRM2, RSAD2, SDC1, SF3B6, SH3YL1, SLC66A3, SMC6, SNTG2, SOX11, TAF1B, TMEM18, TP53I3, TPO, TRAPPC12, TRIB2, TTC32, UBXN2A, VSNL1, WDCP, WDR35, YWHAQ
Column: Table_1.xlsx-Deletion_genes-2p25_3

Genes (43): ARID3B, CCDC33, CIMAP1C, CLK3, COMMD4, COX5A, CPLX3, CSK, CSPG4, CYP11A1, CYP1A1, CYP1A2, EDC3, ETFA, FAM219B, FBXO22, GOLGA6C, GOLGA6D, IMP3, ISL2, ISLR, ISLR2, LMAN1L, MAN2C1, MPI, NEIL1, NRG4, PPCDC, PRMT2IP, PTPN9, RPP25, SCAMP2, SCAMP5, SCAPER, SEMA7A, SIN3A, SNUPN, SNX33, STRA6, TMEM266, UBE2Q2, UBL7, ULK3
Column: Table_1.xlsx-Deletion_genes-15q24_2

Genes (129): ABHD4, ACIN1, ADCY4, AJUBA, AKAP6, AP1G2, AP4S1, ARHGAP5, BAZ1A, BCL2L2, BCL2L2-PABPN1, BRMS1L, C14orf119, C14orf93, CARMIL3, CBLN3, CDH24, CEBPE, CFL2, CHMP4A, CIDEB, CLEC14A, CMA1, CMTM5, COCH, CPNE6, CTSG, DAD1, DCAF11, DHRS1, DHRS2, DHRS4, DHRS4L2, DTD2, EAPP, EFS, EGLN3, EMC9, FAM177A1, FBXO33, FITM1, FOXA1, FOXG1, FSCB, G2E3, GEMIN2, GMPR2, GPR33, GZMB, GZMH, HAUS4, HEATR5A, HECTD1, HOMEZ, IL25, INSM2, IPO4, IRF9, JPH4, KHNYN, LRFN5, LRP10, LTB4R, LTB4R2, MBIP, MDP1, MIA2, MIPOL1, MMP14, MRPL52, MYH6, MYH7, NEDD8, NEDD8-MDP1, NFATC4, NFKBIA, NGDN, NKX2-1, NKX2-8, NOP9, NOVA1, NPAS3, NRL, NUBPL, NYNRIN, OR10G2, OR4E2, OXA1L, PABPN1, PAX9, PCK2, PNN, PPP1R3E, PPP2R3C, PRKD1, PRMT5, PRORP, PSMA6, PSMB11, PSMB5, PSME1, PSME2, RABGGTA, RALGAPA1, RBM23, REC8, REM2, RIPK3, RNF31, SCFD1, SDR39U1, SEC23A, SLC22A17, SLC25A21, SLC7A7, SLC7A8, SNX6, SPTSSA, SRP54, SSTR1, STRN3, STXBP6, TGM1, THTPA, TINF2, TM9SF1, TRAPPC6B, TSSK4, ZFHX2
Column: Table_1.xlsx-Deletion_genes-14q13_1

Genes (158): A1CF, ADAMTS14, ADO, AGAP4, AGAP6, AGAP9, AIFM2, ALOX5, ANAPC16, ANK3, ANTXRL, ANXA7, ANXA8, ANXA8L1, ARHGAP22, ARID5B, ASAH2, ASAH2B, ASCC1, ATOH7, BICC1, BMS1, C10orf105, C10orf53, C10orf71, CABCOCO1, CCAR1, CCDC6, CDH23, CDK1, CFAP70, CHAT, CHST3, CISD1, COL13A1, CSGALNACT2, CSTF2T, CTNNA3, CXCL12, DDIT4, DDX21, DDX50, DEPP1, DKK1, DNA2, DNAJB12, DNAJC12, DNAJC9, DRGX, ECD, EGR2, EIF4EBP2, ERCC6, FAM13C, FAM149B1, FAM170B, FAM241B, FAM25C, FAM25G, FRMPD2, FXYD4, GDF10, GDF2, GPRIN2, HERC4, HK1, HKDC1, HNRNPF, HNRNPH3, IPMK, JMJD1C, KIFBP, LRRC18, LRRC20, LRRTM3, MACROH2A2, MAPK8, MBL2, MCU, MICU1, MRPS16, MSMB, MSS51, MYPN, NCOA4, NEUROG3, NODAL, NPFFR1, NRBF2, NUDT13, OGDHL, OIT3, OR13A1, P4HA1, PALD1, PARG, PBLD, PCBD1, PCDH15, PGBD3, PHYHIPL, PLA2G12B, PPA1, PPP3CB, PRF1, PRKG1, PSAP, PTPN20, RASGEF1A, RASSF4, RBP3, REEP3, RET, RHOBTB1, RTKN2, RUFY2, SAR1A, SGMS1, SGPL1, SIRT1, SLC16A9, SLC18A3, SLC25A16, SLC29A3, SPOCK2, SRGN, STOX1, SUPV3L1, SYT15, TACR2, TBATA, TET1, TFAM, TIMM23, TMEM26, TMEM273, TMEM72, TSPAN15, TYSND1, UBE2D1, UNC5B, USP54, VPS26A, VSIR, VSTM4, WASHC2A, WASHC2C, WDFY4, ZFAND4, ZNF22, ZNF239, ZNF32, ZNF33B, ZNF365, ZNF485, ZNF487, ZNF488, ZWINT
Column: Table_1.xlsx-Deletion_genes-10q11_23

Genes (167): ADAM19, ADAMTS2, ADRA1B, ARL10, ATP10B, ATP6V0E1, B4GALT7, BNIP1, BOD1, BTNL3, BTNL8, BTNL9, C1QTNF2, C5orf47, C5orf52, C5orf58, CANX, CBY3, CCNG1, CCNJL, CDHR2, CLINT1, CLK4, CLTB, CNOT6, COL23A1, CPEB4, CPLX2, CREBRF, CYFIP2, DBN1, DDX41, DOCK2, DOK3, DRD1, DUSP1, EBF1, EFCAB9, EIF4E1B, ERGIC1, F12, FABP6, FAF2, FAM153A, FAM193B, FBLL1, FBXW11, FGF18, FGFR4, FLT4, FNDC9, FOXI1, GABRA1, GABRA6, GABRB2, GABRG2, GABRP, GARIN3, GFPT2, GMCL2, GPRIN1, GRK6, GRM6, HAVCR1, HAVCR2, HIGD2A, HK3, HMMR, HNRNPAB, HNRNPH1, HRH2, IL12B, INSYN2B, ITK, KCNIP1, KCNMB1, KIAA1191, LCP2, LMAN2, LSM11, LTC4S, MAML1, MAPK9, MAT2B, MED7, MGAT1, MGAT4B, MRNIP, MSX2, MXD3, N4BP3, NEURL1B, NHP2, NIPAL4, NKX2-5, NOP16, NPM1, NSD1, NSG2, NUDCD2, OR2V2, OR2Y1, OR4F16, OR4F29, OR4F3, PANK3, PDLIM7, PFN3, PHYKPL, PPP1R2B, PRELID1, PROP1, PRR7, PTTG1, PWWP2A, RAB24, RACK1, RANBP17, RARS1, RASGEF1C, RGS14, RMND5B, RNF130, RNF145, RNF44, RPL26L1, RUFY1, SCGB3A1, SFXN1, SGCD, SH3PXD2B, SIMC1, SLC34A1, SLIT3, SLU7, SNCB, SOX30, SPDL1, SQSTM1, STC2, STK10, TBC1D9B, TENM2, THG1L, THOC3, TIMD4, TLX3, TMED9, TRIM41, TRIM52, TRIM7, TSPAN17, TTC1, UBLCP1, UBTD2, UIMC1, UNC5A, WWC1, ZBED8, ZFP2, ZFP62, ZNF346, ZNF354A, ZNF354B, ZNF354C, ZNF454, ZNF879
Column: Table_1.xlsx-Deletion_genes-5q34

Genes (9): ATP4B, CDC16, CHAMP1, GAS6, GRK1, RASA3, TFDP1, TMEM255B, UPF3A
Column: Table_1.xlsx-Deletion_genes-13q34

Genes (5): FN3K, METRNL, QTGAL, TBCD, ZNF750
Column: Table_1.xlsx-Deletion_genes-17q25_3

Genes (17): CDKN2A, CDKN2B, DMRTA1, IFNA1, IFNA10, IFNA13, IFNA14, IFNA16, IFNA17, IFNA2, IFNA5, IFNA6, IFNA7, IFNA8, IFNE, KLHL9, MTAP
Column: Table_1.xlsx-Deletion_genes-9p21_3

Genes (55): ABHD17B, ALDH1A1, ANKRD20A1, ANXA1, APBA1, C9orf40, C9orf57, C9orf85, CARNMT1, CEMIP2, CEP78, CFAP95, CNTNAP3, CNTNAP3B, ENTREP1, FOXB2, FOXD4L3, FOXD4L4, FOXD4L5, FOXD4L6, FXN, GCNT1, GDA, GNA14, GNAQ, KLF9, MAMDC2, NMRK1, OSTF1, PABIR1, PCSK5, PGM5, PIP5K1B, PRKACG, PRUNE2, PSAT1, PTAR1, RFK, RORB, SMC5, SPATA31A1, SPATA31A3, SPATA31A5, SPATA31A6, SPATA31A7, TJP2, TMC1, TMEM252, TRPM3, TRPM6, VPS13A, ZFAND5, ZNF658, ZNG1E, ZNG1F
Column: Table_1.xlsx-Deletion_genes-9q21_11

Paper: PMC8327177 (part 2 of 2)
